Paper: PMC5529247
Gene lists read by software from the paper's tables and supplementary files (Rummagene). Names were converted to human gene symbols, whatever the organism studied; row order is not kept.

Column: nihms837744.nxml--Gene
Caption: be pathogenic/likely pathogenic included 22 different genes, with only BLM having multiple pathogenic mutations (**Table 1**)  Pathogenic/likely pathogenic variants Identified in Ewing sarcoma patientsAPCBLMBRCA1BRIP1ERCC3EXT2FANCCFANCD2FANCMFLCNMITFPMS2POLEPTCH2PTPN11RAD51RAD51DRETSLX4TINF2TP53WRAP53
Genes (22): RAD51, POLE, MITF, PMS2, TINF2, APC, FANCC, RET, PTCH2, TP53, FLCN, ERCC3, BRIP1, PTPN11, RAD51D, WRAP53, EXT2, FANCM, SLX4, FANCD2, BRCA1, BLM
